Paper: PMC7356350
Gene lists read by software from the paper's tables and supplementary files (Rummagene). Names were converted to human gene symbols, whatever the organism studied; row order is not kept.

Column: molecules-25-02857.nxml--Impaired_Protein
Caption: diseases related to dysfunctions in mitochondrial repair mechanisms and biochemical processes are presented in **Table 2**  Examples of diseases related to mitochondrial repair system; FEN1—flap endonuclease, AMP—adenosine monophosphate, dRP—deoxyribose phosphate lyase, PNKP—polynucleotide kinase 3′-phosphatase, APTX—aprataxin, TDP1—tyrosyl-DNA phosphodiesterase 1, ATM—ataxia telangiectasia mutated, LigIII—ligase III, OMIM database—Online Mendelian Inheritance in Man [192,193,194,195,196]FEN1PNKPAPTXTDP1ATM
Genes (5): TDP1, FEN1, APTX, PNKP, ATM
